Paper: PMC10039540
Gene lists read by software from the paper's tables and supplementary files (Rummagene). Names were converted to human gene symbols, whatever the organism studied; row order is not kept.

Column: 12931_2023_Article_2387.nxml--Gene
Caption: using TRIzol reagent (AccuRef Scientific, China) and then reverse transcribed to cDNA using Accuref **1**  Primers used for qPCRmiR-4640-5pReverseU6DUSP13TMEM184BCD209ORAI2AGO1VAMP3MYO1ENOS1TFCP2L1GAPDH
Genes (9): VAMP3 NOS1 MYO1E AGO1 TFCP2L1 GAPDH CD209 TMEM184B ORAI2
